Paper: PMC10929820
Gene lists read by software from the paper's tables and supplementary files (Rummagene). Names were converted to human gene symbols, whatever the organism studied; row order is not kept.

Column: aging-16-205530-s005.xlsx-All_Common_Genes-Supplementary_Table_4_All_common_differentially_expressed_genes_of_IPF_fHP_and_CTD-ILD
Genes (105): ITLN2, CXCL14, MME, AGER, UGT1A6, EDNRB, CD79A, COL10A1, CD207, VIPR1, SFRP2, MMP10, COMP, COL22A1, CA4, MDK, SERPINB5, IGFL2, MMP11, TUBB3, LRRTM1, CCL22, SACK1A, RS1, SLC6A4, SULF1, CYP24A1, CRTAC1, COL15A1, CHRM1, CST1, CRABP2, HTR3C, HS6ST2, SERPIND1, CCK, DSG3, KRT6B, CP, BTNL9, SPRR1A, DIO2, KRT15, FCN3, FNDC1, HIF3A, ALDH1A3, GJB2, PRX, BAAT, SLCO1A2, CDH3, KLRF1, GRM8, PNMT, PCP4, EPAS1, CR2, THY1, CTSK, CLCA2, KRT17, CXCL13, POU2AF1, CLDN1, CTHRC1, THBS2, SCG5, POSTN, GRIA1, PTPRB, CST2, TRPV6, CD24, KRT5, COL17A1, FHL2, CILP2, CD1A, KRT16, KRT14, IGFL1, CSF3R, RGS9BP, IL13RA2, CXCL6, MMP13, KRT6A, GALNT13, MMP7, COL1A1, ACTG2, SPP1, COL3A1, MMP1, WNT10A, DES, SLN, UCN2, SLC28A3, MEOX1, PDLIM4, TMEM100, STXBP6, NDRG4

Column: aging-16-205530-s006.pdf-0-hgnc_symbol
Genes (47): FHL2, COL1A1, KRT15, CXCL14, COL17A1, CYP24A1, ACTG2, COL10A1, COL3A1, CDH3, HS6ST2, CD1A, CRABP2, CLDN1, DIO2, KRT16, COMP, KRT14, CTHRC1, CD24, CLCA2, GJB2, CXCL6, CST2, CP, ALDH1A3, CTSK, IL13RA2, DSG3, CXCL13, IGFL1, CD79A, COL22A1, CR2, KRT17, COL15A1, BAAT, CILP2, CD207, CST1, FNDC1, KRT5, IGFL2, CCL22, DES, SACK1A, KRT6A

Column: aging-16-205530-s006.pdf-1-KRT6B
Genes (28): THY1, LRRTM1, MMP11, MMP7, SLN, POU2AF1, THBS2, MMP10, PDLIM4, PCP4, MDK, MMP13, SULF1, SLC28A3, SERPINB5, WNT10A, TRPV6, MMP1, SPP1, MEOX1, SERPIND1, TUBB3, UGT1A6, SPRR1A, SCG5, POSTN, UCN2, SFRP2

Column: aging-16-205530-s006.pdf-2-hgnc_symbol
Genes (29): RGS9BP, BTNL9, KLRF1, GRM8, FCN3, TMEM100, GRIA1, ITLN2, PRX, CCK, PNMT, HIF3A, EPAS1, VIPR1, STXBP6, SLC6A4, CHRM1, MME, AGER, GALNT13, SLCO1A2, EDNRB, HTR3C, CA4, CRTAC1, NDRG4, RS1, CSF3R, PTPRB

Column: aging-16-205530-s010.xlsx-KEGG_Enrichment_Analysis_of_Dow-Unnamed_7
Genes (17): FCN3, KLRF1, VIPR1, RGS9BP, CSF3R, EPAS1, CHRM1, GRM8, MME, AGER, CA4, GALNT13, BTNL9, PRX, PNMT, GRIA1, SLCO1A2
